Gene lists read by software from the paper's tables and supplementary files (Rummagene). Names were converted to human gene symbols, whatever the organism studied; row order is not kept.

Genes (2261): NR1I2, APH1B, GRIK1, EPHA7, UBE2G1, IGF2R, KDM3A, ARMC7, NR4A2, IRAK2, STRN3, PAXIP1, AP5M1, CXCR4, SKIL, LATS1, IL12A, TCF3, PDE3B, TRIO, CSNK1E, TXN, WDFY4, EGR3, IL11RA, PLD1, NRBP1, WDR43, MAP3K5, GRWD1, S1PR1, ACVR1C, CHAF1B, PAFAH1B1, SCYL1, BMPR1A, WDR75, STK36, CAMK2A, FRZB, SH3KBP1, NTRK3, IL20RA, WNT16, ADRA2B, MAP3K6, RAC2, IL16, CDK18, XRCC1, ITGAM, CARTPT, PCSK5, WDR54, PSKH2, ARVCF, ACTA2, BRCA1, HIF1A, CSF3, FGF10, ITGA5, TMEM100, CFAP184, CSNK1A1L, STMN1, FGF3, UTP4, LAT2, NEDD4, IGF1, CCNT1, ELK3, MAPK14, PRLHR, CD53, MAP7D2, GRK5, DRP2, TNFRSF10A, FYB1, DOK2, ARHGEF15, MAGEA6, WNT5A, PPP2R2D, CORO1A, FAXC, RBBP5, CDC16, CDK17, PLEKHH1, TRAF3, WDR86, HGS, TOP2A, PTCH2, CSNK1G1, ZNF639, NUAK1, RIN1, INHBA, ARHGAP5, NOD2, MATK, AHSG, CUL1, ARMC6, TIRAP, INPP5D, KYNU, UBE2L6, SH3RF1, WDR37, JUP, VAV3, RYK, WAC, NEK8, NOS3, PIP, BRSK1, EMB, MRAS, FAM131B, TANK, DCAF10, EFNA5, DMBT1, PDGFRA, SNIP1, CHEK2, ACTRT3, FGG, BCAR1, BTC, PTCH1, GRIN2B, MAML2, STAT4, TNS4, YAP1, MKNK1, SAMD10, SPTBN1, GNAO1, THNSL2, PDCD2L, NEURL1, MYD88, MACF1, DDX6, DUSP3, PLD2, RHOQ, TNK2, IL10RB, AHI1, PIK3R3, MAP2K7, PAM, TTK, CLNK, BAIAP2, INS, PTPRE, IL27RA, KPNA1, ERCC8, UBE2D3, TOB1, TICAM1, CD19, DCAF7, ADGRB1, PLA2G4C, KCNJ11, MAGEA9, APBB1, PRKCG, PDC, TBK1, KRTAP10-8, CRYL1, PEBP1, STK25, SUFU, C3orf18, WDR11, SHB, MARK1, DDIT3, MTMR4, ARHGAP39, DAB2, UBE2V1, MAPK6, HCK, DVL3, SH2D3C, RSU1, P2RY2, HNF1A, EFNA1, GNAI2, SOCS1, IL10RA, WDR45, DVL1, PRRT2, ANXA13, PEX7, PARD3, CREBBP, PAK1IP1, NCKIPSD, RPS6, CCN5, PRKD2, TXK, TENT5D, IFNL3, AKAP12, NCK2, SLC9A1, AGBL4, KIF21A, SH2B1, NIM1K, WDR35, MTAP, MARK2, KSR2, IRS2, AGTR1, HSPA2, WDR90, YWHAH, SLK, CD4, DAPK3, CP, TGFB3, ACTL8, GRB7, RBBP4, MFNG, PCSK7, FRAT1, TYRO3, STK4, MERTK, LRP2, CAMK1, CDO1, CFAP251, DRD3, DTX1, ELP2, LYZ, PRKD1, NHERF1, ITGA7, RUNX2, GRIK3, CCND1, PDGFA, WSB1, TNFRSF10B, SBK2, MAST1, EIF4EBP1, CTNND2, SLC12A2, CCDC22, RXRA, OGT, SPAG6, SCTR, TBL2, PTPRB, OCRL, SIX1, SHF, RARRES1, CHN2, STK10, PARD6B, PLA2G3, HOMER1, ARMC8, LCN1, MAZ, CIT, PRKCZ, TRAF6, TAB2, SNRNP40, CAV3, TPP2, STK32A, GJA1, CA6, DNAI2, CDKL4, MDC1, CLK2, KDM1A, SQSTM1, PCSK4, TGFA, LPXN, MAPK12, AXL, RHOU, ARRB2, PPP1R9B, NBEA, PLCG1, FOXC2, TNFRSF14, SPRY2, FBXW2, SPARC, SCRIB, RALB, TRADD, SORBS2, FOXA2, MAPKAPK2, ROS1, NUP153, RXRB, WDR91, DAG1, KIF5A, DYRK4, WNK4, USP8, DAAM1, PCSK9, IL2, CCNK, PKDCC, MAP3K1, ZNRD2, NISCH, TNFRSF19, BIRC5, SMUG1, PPFIA1, NRG2, DUSP21, COPS9, MAPK10, CLEC16A, YWHAQ, SNAPC4, WBP4, UBE2R2, PPP5C, ATG16L1, UBE2E2, CCNA2, CORO2B, CST4, SGK1, MAP3K7, BUB1B, SERPINA3, BAG3, RGS19, CFAP44, FGF9, PTPRG, GFRA1, FOXO4, FES, APLP2, CAMKV, AKT2, SHH, PRDM10, STAT6, PIK3R4, STAM, ITGB1, RGS10, FYN, IDE, GABRR2, AP1M1, KPNA4, PRPF4, WDR5, FZD5, CCNB1, ESRRG, GNAI3, PTPRJ, ZRANB1, ADRA1A, MAPK8IP2, CDK10, ADRB2, IL1R1, WWC2, SEZ6L2, BCR, NAT9, WDR7, PDE4D, PLCB1, BIRC6, PPP1R17, KAT2A, HRAS, NR2C2, PIDD1, MALT1, TNS3, DUSP5, RBM33, FMN2, CDKL1, ADRA2A, LEF1, FOXH1, PRR4, LAT, GDF11, AP2A1, WNT4, UBE2H, IQCF1, ACTL6B, MASTL, FBXW5, ITFG2, MDM2, TRAF2, MTNR1B, CFAP57, SKAP1, GNAI1, CFL1, TP53, UBE2L3, DAW1, MARS1, RPL35A, PLK3, TRAF7, ITGA11, HSPA8, UBE2N, SH2D3A, SMURF1, PLA2G12A, SRPK1, TBL3, IL22RA1, FOXO3, USP6NL, FGFR3, EIF2AK4, ANKAR, SMAD7, CDC42BPG, WDFY3, CDC73, APC, IL24, EEF1A1, UBE2G2, UBE2D4, DYRK1A, MAPK4, CASP1, IFT43, RANBP9, COPA, SH3GLB1, FEN1, UBE2B, PKP4, PIAS3, GEMIN5, CDK12, TAOK3, GNA13, NCSTN, WDR3, UPP1, RHEB, PRKX, EXOC8, LAX1, RGS7, WNT2, PSEN1, POC1A, SH3BP2, RHOC, AMH, MEF2D, KNG1, NLK, TGFB2, HIPK1, IL3, GNG2, MED1, PIAS2, ACTA1, IFNG, DCAF4, PPP2R1A, NOTCH1, DOK4, HOMER2, AKAP9, TIMCC, PPP1R13B, PIAS1, RAP1GAP, MAP3K3, HUS1, HIPK3, CELSR3, DUSP19, PRKAA2, MAX, DDR2, CCNF, KSR1, ITGAX, SNAP29, CTDSP1, JAG2, FRK, WIF1, SOCS2, LRP6, KCNE3, FGA, CDKL3, EIF2AK1, SMAD4, CITED1, MCC, IL1RAP, RPL29, LACRT, BBS7, FLT1, NR2C1, MRPL42, ECT2, TLE1, PKP3, WDR55, DNAI3, UBE2W, PIGR, PPP2R2B, NEK6, SKI, CDKL5, IGF2, SOX13, BMP2, ACTR1B, PTK2, NEK7, UBE2T, CLK3, ASIC1, CCND3, RPTOR, GAS7, CSNK2A1, CNKSR1, FADD, PTPRT, NRG3, MS4A2, CCDC6, EHD1, PROSER3, STXBP4, VRK3, PTPRK, KCNH2, DNAI4, GCNT7, LY6E, FTL, NR2E3, BOC, MST1, PDIK1L, C3, ITSN1, FZD4, AP3M1, EML1, CHRDL1, STAMBP, ARRB1, CAMK4, DYRK2, CENPH, PAK2, UBQLN2, CDC20B, TSSK3, PAK4, DAPK1, MYLK2, SH2D6, MNAT1, NKD1, CDK3, GP1BA, IL1A, LRRC36, SCYL2, UBE2Z, SPATA25, EPHB2, CCNB2, NOD1, LATS2, MAP2K5, CCNI, CDK5R1, MAPKAPK5, GNA12, ZNF710, KPNA2, RAB11A, GRK3, BMP4, GRM5, KCNK15, SPAG16, ZAP70, UFSP1, CYSRT1, FHL3, COPB2, WDR18, GRN, SPEG, PES1, ITGB6, DCAF13, PPP3R1, EDNRB, RIPK4, DUSP2, LCP2, EPHA8, TNIK, TNS1, CDC6, BIRC7, DLL3, FZD8, ITGB5, PTPRC, CD3D, SDF2, MAP2K6, JAK3, ITGB3, TSC1, PRP4K, UBE2J2, GNPTAB, ARCN1, NUBP2, ARHGAP27, PBK, OASL, SOCS5, ULK4, CD3E, FIBP, CBL, GRIN1, TUBB6, NEK9, STK40, CAV1, GRAPL, CCNJ, RAC1, CDC42, SDF4, CSK, ACTB, SIK3, GRIA1, PTPN1, FNBP4, STRADB, NR3C1, STK35, CDK15, WDR88, CCN3, FCGR2B, GHR, RRAS2, PM20D2, WDR13, HSPA1A, WDTC1, MVP, NRGN, GNB4, RHOA, PRKCB, IFNAR2, BUB3, PHKG2, DDX41, PIM1, SYK, NUP43, PMPCA, SHC3, GCNT4, SFN, SLC34A1, IL7, DCAF11, STK26, STK39, RAP1A, GAS1, CCDC136, SORBS1, WDR76, KIF22, IL7R, PPP1R15A, FBXW7, FAF1, SBK3, FOXL1, DHDH, MAP4K5, OXSR1, WDR72, ACTG1, PPP2R5D, ITGA1, DOK5, CDC42SE2, ACKR3, LTC4S, ACKR5, CISH, ITGB1BP2, EIF4E, BOP1, MAP3K2, ARID1B, DDB2, TESK1, GNG12, CDK1, ACTRT2, CDKL2, GREM2, CAMK2B, FAAP100, EPS15, TIFA, STRN4, EFNA2, SORBS3, DQX1, CHRNA7, BMP2K, MAPK8, EML3, TBCK, SNX9, NOTCH3, NCOA1, CCNB3, LFNG, CLIC1, WDR59, PPP1CA, CSNK1G3, TNIP2, LRRFIP2, PML, SNX21, SETD2, ABTB2, MAPK8IP3, GATA3, UBE2V2, EFNA3, THRAP3, NEDD9, PPP2R5A, STAP2, CIC, BAG2, PNCK, DMPK, RND1, GRM1, IL21R, AREG, EPN1, NRG1, ERBB4, DBP, DLL4, UBASH3A, LIF, CD28, EPO, ITGA4, AURKA, NAA38, CAMK2D, PARP3, DAPK2, NR3C2, PLA2G10, ARPC1A, NR1H4, PITRM1, RASSF1, IRAK4, FGB, TAF5, EHD4, PLA2G4D, GABRR1, STAT5B, DCAF6, PLA2G2E, PSTPIP1, PRAG1, LCN2, SH2D4A, IL6R, TF, IL12RB1, WIZ, CDK16, UBQLN1, NR0B2, MYO3B, FURIN, PLA2G5, ATM, CDK8, RPS6KA6, SEC31A, NLE1, EIF5A2, CORO6, TP53BP2, SCGB2A1, TRAF3IP2, PCM1, VAV2, CCNE2, SAV1, PTPN11, KLHL14, NEDD4L, WDR5B, GDF6, AKAP13, SHC4, PLPP3, MYC, TEP1, AP2B1, GRK2, STAT3, EED, CDH5, UCHL5, TEK, ZNF106, PPARA, CCNG1, ACTR3, PTPRF, NPHP1, CSNK2A2, CELSR2, MAGED1, PRKG1, PRKAR2A, PPARG, ITPR1, FSHR, BMX, WWP1, KHDRBS1, AP2M1, CTNND1, MYO3A, GPR45, SRPK2, NUAK2, TAB1, CAPN2, MAPKBP1, EPHA4, ZG16B, ERBB3, CDK4, PSKH1, FOXF1, EPOR, GMFB, CD247, CNTFR, PLA2G2D, SMU1, FGF17, AGRN, DKK1, BUB1, PLA2G2F, TNS2, IL1B, NANS, DISP1, INHBC, YTHDC1, GNAZ, PLA2G1B, PRKCSH, CLINT1, DTL, TFPT, ADRB1, MRFAP1L1, C6orf141, TNFRSF8, PCNA, PKN1, BACE2, CAMK1G, CAPRIN2, NOTCH4, TNFAIP3, PCSK6, CEP72, EVA1B, CRK, STK24, CCNT2, TCF4, PRPF40A, PLRG1, RALBP1, EGFR, WDR47, ACTR6, GCNT2, IL2RG, YES1, NR1H3, FKBP1A, HNRNPCL2, WDR31, GH1, GADD45G, TGIF1, ADA, NUP37, MADCAM1, WDHD1, PIK3R2, CABLES2, RFX1, MAP4K1, APOA1, ACTR3B, WIPI1, TRIP10, GIPC1, DCTN2, MICAL1, DISP3, AP4M1, CCNC, GNB3, TBL1Y, C6orf58, DCAF12, HES6, SH2D4B, ETS1, LEP, FBXW10B, TMEM145, USH1G, IL22RA2, EHMT1, FOXP3, ACTR2, GDNF, TRAF4, CSNK1D, SIT1, SRPK3, RPS6KA3, IFT80, INHBE, DNAAF10, QPRT, PTPRZ1, CREB1, WWTR1, CHMP4A, RIPK2, NR4A3, HP, NR5A2, PRKD3, STON1, TTBK1, CTDNEP1, MAGI2, IL11, CNKSR2, DNAI1, WDR17, LYN, CDK6, GRAP2, UBE2QL1, PPP4R3A, PKN2, IL10, NUMBL, ANAPC10, NUP214, RNASEL, PPP2R5C, MEP1A, ERN2, CORO7, MYLK3, TLR2, IKBKB, PXK, GALM, EFNB1, HIRA, STK17A, UTP15, EDA2R, PRKAG1, CAMKK1, ALK, MOK, CSF3R, SHC2, IGF1R, AKT1, TP73, IFT122, PRKACB, OLFM2, FAM193B, NGFR, SERPINB2, NUMB, WDR12, RB1, LRIG1, CAV2, LMTK2, MTNR1A, MAP4K3, TCERG1, APH1A, SH2D1B, PRKG2, PTPN6, MIB2, HPX, AIFM1, OSMR, EPHA6, CCR5, GABRB3, FPR1, CCNG2, EPHA1, PPP4C, ZBTB2, HAVCR2, CDK2, PRKAR1A, TOPBP1, ETS2, WNK1, NR2F6, FLNA, CSF2RB, CDC20, PEAK1, WASL, PLK2, ULK3, DUSP10, CCNQ, IL13RA1, WDR70, ITGA8, CD244, OPRD1, POTEE, CIDEB, ADRA2C, ADRA1B, PLAA, ACTL7A, CCNI2, MAP4K4, RADX, GRB14, DVL2, TPD52L2, WASF2, CSF1, BAMBI, ACTC1, FOXO1, PRKCA, GRIN2A, ADAM17, PPP2CA, ACVR1, HAX1, CFLAR, RPS6KA2, ANKS1B, SAP18, TNFRSF13B, IRS4, STRN, WNK2, SHD, PNP, FBXW9, PPP2R5B, NTRK1, SPOPL, PTEN, APOA4, CSNK2B, DRC11, CTF1, PDGFD, APBB2, RRAD, WNT3A, GIT1, TYK2, SCAP, SF3B3, SSTR2, KDR, AP3M2, CAMK1D, WDR64, BRAF, AKTIP, NR1I3, GRM3, DDR1, WWC1, TRPV4, DYNC1I1, NOTCH2NLA, WDR97, CDK13, MYLK4, WDR4, MEF2A, TULP4, TTN, CDH8, CLK4, DUSP16, CDK14, WDR25, ANGPT1, RRAS, IL20RB, IL3RA, NRDC, NR1H2, IL23A, FGF18, SH2D7, RAF1, CNTNAP1, WEE1, MAP2K1, TRIB2, CCL25, CSTF1, PRL, GNB2, NPR1, ATE1, LITAF, MFAP2, APOA2, RAB23, TRIM37, ASB16, PRKCI, IKBKE, DUSP22, DMXL2, CDC42BPB, ARAF, RBPJ, ADAM10, VCP, LIMK1, ACAP1, RGS14, WDFY2, CDK9, THRB, MAPK9, RAB5B, TPP1, GLMN, EXTL1, IL27, SGK2, NAA11, DFFA, XYLT1, TLE2, FBXW4, DTX4, MAP3K12, PPP3CB, SPRY4, MED16, WNT1, EFS, ITGA2, ITGAV, APPL1, SIX4, RAB4A, TRIM52, NF2, ACTBL2, DMWD, UBR5, C1orf54, SIRT1, RAB7A, PAK1, PPWD1, EML4, WRAP73, POTEF, ARR3, TAL1, FGF6, GAK, UBE2K, AURKB, STKLD1, CDC40, MAST3, CORO1C, NR1D1, CAMKK2, BMPR2, PDK2, RHOB, LAMTOR3, ACTR1A, IL6ST, SOCS4, CRYBA4, HSH2D, AAK1, DRD2, AVPR2, CHRM3, PWP2, DUSP4, BLNK, LHCGR, MED14, GRIN3B, IL13, IL26, EML5, CCNH, EPHB4, PPP1R9A, PTH1R, MEGF8, UBE2Q2, CXCL16, MAST2, ATG16L2, MDK, MAPK7, CDK11A, ARHGEF7, PHIP, PXN, TAMALIN, PLA2G4B, WDR46, DMD, ARHGAP12, RAB5C, IFT20, CAPZA2, PPP1R1B, TIE1, EP300, BCL9, IL5, ADAMTSL4, ILK, IGLL5, HECW1, GJD3, CTDSP2, PPP2R2A, SH2B3, PRKN, CLK1, RPS6KB1, WEE2, SNX6, NOTCH2, DHH, HDAC3, CXCR2, UTRN, NPHS1, VAPB, RRP9, UHMK1, PLTP, CD7, PLA2G4F, TLK1, UBE2J1, BCAR3, WDR45B, TGFB1, TRIB3, ITGA2B, SFRP2, CCNY, PPP1CC, STK32B, WDR33, ARPC1B, CASP8, CRKL, PRKACG, PLA2G12B, MAML3, MCPH1, MED12, ANKRD6, AKT3, GAB1, DCAF5, ESRRB, NAIP, TMEM74, EVL, CCKBR, RASIP1, WWP2, KPNA3, GNB5, ACVR1B, IL13RA2, EFNB2, TAF5L, WDSUB1, CSF2RA, RANBP3, PCSK1, SUMO1, WDR48, PPP1R2, STXBP5L, TBC1D31, WDR24, PSMC3, UBE2M, PELI1, TNFRSF11A, SEC31B, GLI3, ATXN2L, TLX3, PRKCH, DFFB, ROR1, SKAP2, VPS26B, ULK2, CCKAR, KIT, HOXC8, ASB3, NFKBIA, GNG4, SLA2, NWD1, NCAPH2, TENM1, FZD3, NTF3, PIK3CD, ABI1, EML6, PIK3C2B, PINK1, SENP3, CARD11, ABCA1, ORM1, PLCB2, DNM2, IFNGR1, PILRA, GLI1, CIAO1, CSNK1G2, TGFBR2, SEC23A, MST1R, IFNGR2, MPDZ, PLA2G2C, UBE2Q1, MAP2K2, STT3A, ABL1, PRMT1, ESR1, CTBP1, DAXX, NEUROG3, SNW1, SNCA, DOK6, NRG4, SHANK2, VSIG4, P2RX7, RALA, EXOC2, SMAD3, OPRK1, YWHAZ, MAPK8IP1, PAK5, STK32C, MAP3K10, UBE2E1, PKP1, FCGR1A, ANGPT4, MAP2K3, STK38L, ATR, CBLC, NEK5, LTBR, ITGAL, MARK4, ERBB2, LCK, MAGI1, IFNLR1, SHE, DUSP9, WNT8A, PTN, STRADA, RET, ABI2, FAM124A, VRK2, OTUD7B, WDR6, HIPK4, BTRC, LYST, TRAPPC1, CAPZB, NR4A1, GRB10, ARMC1, NFKBIB, FGF1, SMURF2, WDR62, ZNF410, NR5A1, GRIP1, SMO, CLTC, BMPR1B, TARS3, STK3, CRLF1, MEP1B, SLA, ITGB2, STON2, THPO, ANGPTL1, RAE1, RNF111, TMEM219, GRIA3, NKIRAS1, ROCK2, TRIP6, PAGR1, GRK1, NCOR2, ABCC8, CSF2, PRLR, BCAS3, TSC2, WDR74, CCT8L2, STAP1, DYNC2I2, BRWD1, RFC4, NEDD1, BIRC3, MARCHF1, BRWD3, PITX2, UBE2S, RARG, LRWD1, AMHR2, JAG1, TANC2, RPS6KA1, EEF1AKMT2, PMPCB, GOLGA2, VRK1, PTPRA, PPP2R5E, ELP1, PTPN2, CDK19, FLNB, PIM2, IFT140, IRS1, TLE4, PLA2G4E, KCNQ1, DACT2, PRKAB2, EFNA4, WDR44, PASK, BMP15, GSK3A, MAVS, KAT5, ZCCHC9, RABEP2, FRMD6, TUFM, KALRN, BTK, FER, RAB5A, CORO2A, KPNB1, GAP43, MFAP5, LURAP1, PCSK2, ERBIN, COMMD5, FGFR1, PDK1, SOWAHB, PLEKHA5, OSM, DBNL, STRAP, EMILIN1, HYAL2, STAT5A, PIK3CA, RBBP7, GP1BB, PIAS4, SGK3, WNT7A, STK11, LSP1, KREMEN1, TRIB1, GRIN2D, DPH7, MAK, ACTL6A, ITGA9, ADGRG6, SOCS6, FBXW11, CDC7, AP2A2, TGM2, HGF, TSSK6, PKD1, DOK7, IHH, PDGFRB, EPHB3, AFDN, AMBRA1, PARP4, CBY1, PTPRD, DNAJC6, EEF1E1, LYPD4, ITGB4, DMXL1, SAG, FZR1, ARF6, UBE2A, FZD1, TPBG, PTGES3, SHOC2, UBE2D2, NR0B1, HNF4A, SH2B2, IL19, PCIF1, MLST8, SERPINA1, ITGB7, UPP2, CRLF2, IRAK1, SPOP, WIPI2, EHMT2, RAN, RAB14, RFC1, GNB1L, AKT1S1, DYNC1I2, RBX1, NR2F2, RBM47, RCVRN, OBSCN, DNTT, FGF2, SIK2, PGR, STAT2, RSKR, SPHK1, WDR82, KATNB1, IGFLR1, RAP1GDS1, PPP3CA, UBASH3B, DOK3, RPS6KC1, CAMK2G, ACVR2A, SUPT6H, ARL4C, GRK6, MTOR, MAPK11, PCBP4, NGEF, STUB1, CIAO2A, BLK, TEC, UQCRC1, HSPB6, TMOD4, TTR, POFUT1, UBE2U, DCLK3, PATJ, BARD1, HTR2C, CDK7, HHAT, MAP3K8, TGFBR1, IL36G, BRCA2, NEK1, WWOX, SOCS7, MAST4, LLGL2, PIK3CG, AGO4, CCNYL1, ACTR8, THRA, LRP5, IL5RA, FGFR2, RPS6KB2, S100Z, DISP2, PLA2G6, WDR41, TTYH1, FZD7, OXTR, SMC1A, PHKG1, TTBK2, AR, ELK4, SNRK, GCNT1, NEK2, HTT, LRRK1, MAPK13, BBLN, TBX2, CHRM2, CDK20, AZI2, DENND3, WDR1, NBEAL1, PROSER2, PIK3CB, CILK1, EML2, AAAS, FOS, TRAIP, TRAF1, MAP3K20, GPC3, ACTR3C, SOS1, RAP1B, OARD1, UBE2D1, CD79A, TLR3, SH2D1A, WDR83, HOXA1, MBTPS1, PIP5K1A, BHLHE41, SDCBP, DCLK1, JUN, PROCA1, MAP3K15, PRPF19, MELK, TBL1XR1, LMTK1, PEBP4, NRAS, NSMAF, KIF21B, DYNC2I1, EIF3I, BDNF, NRK, POGZ, EIPR1, PAG1, PRPF40B, MET, IL4R, LIFR, PLA2G4A, ROR2, EPHA2, STK16, INPPL1, PIK3R1, WDR49, BIRC2, RIPK1, PREB, WDR81, PLK4, ITCH, STAMBPL1, TOLLIP, CABLES1, CNTN6, CSPG4, MAP3K14, CD2, FLT4, PRPF6, PLK1, DBH, HBEGF, NOS2, PTK2B, WDR89, APAF1, KIFAP3, VAV1, POU3F1, ISLR, PQBP1, SMAD5, AGAP2, ZNF512B, MEF2C, TACR3, SNX17, DUSP6, CDC37, XPO1, HHIP, CCR10, UBE2C, FPR2, HECW2, IL23R, ACTL9, SCGB1D1, JAK2, BPIFB1, ARC, ZSWIM1, NEK10, COPS3, SFRP1, ARHGAP9, GKAP1, ARHGAP32, DNM3, IL15RA, ACVR2B, NDC80, CDC34, COP1, SMAD2, COPS2, GNG7, MAP3K11, SOCS3, S100A2, TBXA2R, RFWD3, WDR27, AP1M2, IL2RB, YWHAB, ANAPC2, GTF2A1L, MTPN, DAB1, PSENEN, CCNJL, WDR36, CHN1, CHMP3, TICAM2, BCL10, RAD9A, PPARD, FAM222B, PPM1A, SH2D2A, EIF2AK2, GSK3B, YWHAE, EPHB1, ACTG2, CEBPB, RPS6KA4, MYLK, STXBP5, EEF1AKMT3, ATF1, SIRPA, FBXW8, PRKCE, C4A, C10orf88, ITGA6, ADAMTSL1, RAC3, PRKCQ, BAG6, RHO, CTNNB1, ACTR10, TGFB1I1, CCNP, EDA, CUL3, BMP7, THOC3, PAK3, RASSF5, PDGFC, KRAS, PWP1, GOLPH3, ACVRL1, PRKAG2, MIB1, CCNL2, SMAD6, GNB1, GPR62, RPS6KA5, ABL2, GDF5, ATP2A2, STMN2, IL4, DCAF4L1, IL21, C5AR1, TSHR, CEP97, MOXD1, NR2F1, CCNL1, WDR53, PDPK1, AKAP5, CDC42EP3, TFG, ALB, KRT18, MTSS1, TGM1, HUNK, ANGPT2, DYRK1B, NCOA3, WDR87, MINK1, DCLK2, HTR2A, PI4K2B, SRC, GC, NRIP1, FADS6, EIF2B5, IRAK3, DOK1, STK33, STK31, SKIC8, IFNAR1, IL31RA, ATF2, PICK1, NEK11, ESR2, CIRSR, LIN37, LGALS3BP, GRIN2C, TAOK2, TRAT1, STK17B, SH3BP5, SYNJ1, SPAG9, ERRFI1, HSPB8, HIPK2, INVS, RAD51, CHEK1, NTRK2, CDC42BPA, GADD45B, IL6, EIF2AK3, PIN1, RIMS4, BRSK2, EFNB3, DSTYK, WDR26, WDR20, UBE2F, VEGFB, GRK7, CCND2, MAP4K2, GRIA2, PDE6G, ULK1, GORASP2, SH3GL2, ELK1, SHC1, IRF9, FGR, DUSP1, DAPP1, CDS1, GAS6, ESRRA, NEK4, MAPK15, WDFY1, NGF, LTF, EGF, FBXW10, FRS2, XIAP, MAP3K13, PAAF1, MAP3K19, CCNO, CTSA, LTK, PPM1B, CNTN1, CDK5, CNTD1, RPS6KL1, UBXN6, TGFBRAP1, CDC42EP1, GLIS2, TLK2, TNFRSF10D, PSEN2, GDF1, GRIA4, ITGB8, CRADD, SEC13, LRBA, INSR, PARK7, CSNK1A1, APC2, RAP2A, WNK3, DYRK3, POC1B, GRB2, TBL1X, RXRG, FLT3, EPHA5, SBK1, DCAF8, ZCCHC10, CDKN1C, DLL1, AXIN1, MARK3, RYBP, ARL4D, IGFBP1, CLU, PLCG2, PTK6, PICALM, ABHD16B, SMAD1, CFAP52, MAP3K4, ARMC3, LEPR, LRRK2, IL15, EPHA3, NCOA2, DLG4, EPS8, SPANXN4, TYROBP, PLA2G2A, HASPIN, CNTF, RHOD, RACK1, PRKAB1, FGF7, GPBP1L1, KPNA6, NAA10, GRAP, MKNK2, UBE2O, LIG4, PRKACA, TRIM33, GRIK2, PRICKLE3, PARD6A, SCYL3, REV1, VDR, GTF3C2, KPNA5, NBPF19, IL22, APBB3, USP7, ITK, RASA1, IL9R, ACTR5, AURKC, SIK1, PKMYT1, OTOP3, CD79B, ZSWIM3, WNT10B, DBN1, PRKAA1, PLXNB3, SLC25A41, STK38, EID1, LRCH1, MUSK, TAOK1, SEH1L, TUBB, APBA3, HDAC6, RIPK3, NBEAL2, UBE2I, TLE3, TAFA3, CD81, ROCK1, GPR156, CASK, ANXA1, CDK11B, KRT8, ZFYVE9, ACP1, BMP8B, PARP1, RARA, PAK6, UQCRC2, ANXA5, NEK3, HERC1, CSF1R, PTPN22, ERN1, GNAQ, MAPK1, YWHAG, MPL, MPZL1, STT3B, AXIN2, EIF1AD, BPIFA1, FKBP5, THBS3, MBIP, WDR77, CHUK, BMP6, GAB2, CBLB, CD2AP, DNER, TCF20, WRAP53, TRAF5, WSB2, MAP3K9, NCK1, UBE2E3, RARB, MAGI3, PLAAT3, MAP2K4, MAPKAPK3, JAK1, KIDINS220, TLR4, CCNE1, JCHAIN, MAPK3, PRKCD, FRS3, GRK4, PEA15, STAT1, TXLNA
Column: 12964_2022_823_MOESM5_ESM.xlsx-Sheet1-Table_S3_Downstream_proteins_of_the_Ras_network_List_and_annotation_of_the_2262_effector-downstream_proteins; 12964_2022_823_MOESM7_ESM.xlsx-Sheet1-Table_S5_Functional_analysis_of_the_Ras_network_proteins_using_SysGO; 12964_2022_823_MOESM2_ESM.xlsx-source-target-Unnamed_1
Caption: A total of 2290 signaling members have been identified (including the **4**)  Additional file 4: Table S3. Downstream proteins of the Ras network

Paper: PMC8896392 (part 1 of 6)
